Paper: PMC4989457 (part 6 of 6)
Source: Rummagene, which extracts columns of genes from supplementary tables. Genes are given as human symbols even where the study used another organism, and not in the table's order.

Column: 13073_2016_339_MOESM9_ESM.xls-ER__ER--Gene_id_HUGO_ID
Genes (78): AFF3, ARHGAP32, ATP6V1C2, BCAS4, CA12, CD47, CFAP70, CLOCK, DBF4B, DCAF10, DLG3, DRC9, EPB41L1, ESR1, EXOC7, FCMR, GALK2, GASK1B, GLS2, GSK3B, HNRNPF, ITGB3BP, KALRN, KCNIP3, KLHDC1, LAS1L, LETM2, LRRFIP2, LYPD5, MAGED2, MAP3K7, MAPT, MCRIP2, MICB, MSL3, MYBBP1A, MYO10, MZB1, NAT1, NCK1, PAX6, PDZK1, PHF10, PKIB, PLCD4, PMP22, PPIP5K1, PRXL2A, PSD3, PTK2B, RAD51B, RALGPS2, RARG, RETREG1, RGS12, RPS24, SCMH1, SDCCAG8, SEPTIN9, SIGIRR, SLC2A9, SMYD3, SPATA24, SUPT5H, SYNGR1, SYTL4, TBC1D1, TBC1D15, TMEM101, TPRG1, TRIM34, TTC8, UGP2, ULK4, YIPF1, ZNF44, ZNF493, ZNF586

Column: 13073_2016_339_MOESM9_ESM.xls-ER-_pathN-Gene_id_HUGO_ID
Genes (13): ANKRD42, CLIP4, DNAJB4, KIF23, MFSD8, OSBPL5, PLEKHN1, RASSF7, RECK, SORBS1, TEX9, VNN1, WWP2

Column: 13073_2016_339_MOESM9_ESM.xls-ER-_pathS-Gene_id_HUGO_ID
Genes (12): CD99, CFAP119, IFT140, KEAP1, METTL17, PLA2G4A, PRR3, RAD51B, RC3H1, SEPTIN3, TNFRSF8, VAMP1

Column: 13073_2016_339_MOESM9_ESM.xls-ER__pathS-Gene_id_HUGO_ID
Genes (10): ALKBH6, CD46, CFI, CHEK1, HOXB6, NIPA1, PARP3, SARDH, SERHL2, SIGLEC10

Column: 13073_2016_339_MOESM9_ESM.xls-ER-_pathT-Gene_id_HUGO_ID
Genes (18): AHRR, CCDC77, CDC25C, CPS1, EMID1, FCHO2, FKTN, FOXN3, INVS, MBD5, NELL2, NRF1, PRELP, PRR3, SLC27A2, TMEM266, TRIM32, ZNF667

Column: 13073_2016_339_MOESM9_ESM.xls-ER__pathT-Gene_id_HUGO_ID
Genes (9): CLEC4A, FGF1, GRAP2, HOXB6, IBA57, IFNAR2, OSBPL6, RASGEF1B, TPRG1

Column: 13073_2016_339_MOESM9_ESM.xls-MITF_Q1_vs_Q4-Gene_id_HUGO_ID
Genes (70): ABCB9, ABR, ADAMTS12, AKAP7, AOPEP, ARHGAP5, ATP5F1C, BNC2, BRD10, C12orf76, CD48, DCAF4, DHX32, DRC9, EPB41, ERI2, FDFT1, FNIP1, FOXO3, FRMD4B, GPR4, HPGD, HPS3, HSF4, IRF4, KCNAB2, KIF26B, LETM2, LIMA1, LIMS1, LOXL3, MITF, MTCL2, MTFR1, MYO10, NR2F2, PECR, PELO, PLXNC1, PPFIBP2, PRR4, RAB27A, RABGAP1L, RAD51D, RAI14, RTEL1, RWDD3, SAMD11, SBNO2, SEC14L2, SEPTIN9, SH3BGR, SIRPB1, SLC11A2, SLC12A8, SLC45A2, SLC45A3, SOCS6, STAG2, STARD10, TBXAS1, TMEM256, TMEM79, TPM1, TRAF1, TRAF3IP2, TSPAN4, TTC39A, UBR4, WWC2

Column: 13073_2016_339_MOESM9_ESM.xls-MITF_D1_vs_D10-Gene_id_HUGO_ID
Genes (43): ABR, ACADM, ARHGAP5, BCAN, BCL2L13, CA14, CAPN3, CNOT2, DIPK1B, FEZ1, FIP1L1, FMO5, GARIN2, GPR4, KCNAB2, KIF1B, LPCAT3, LRRFIP1, MITF, MXI1, MYO10, NCK1, NEDD4L, PLEKHA4, PLEKHA5, PPFIBP2, RAB27A, RIPOR2, S100A13, SCARB1, SGCD, SH3BP5, SIRPB1, SLC11A2, SLC26A6, SLC45A2, SUN2, TBC1D16, TRAF3IP2, TSEN15, UBE2J1, ZFP64, ZNF106

Column: 13073_2016_339_MOESM9_ESM.xls-MITF__SURVIVAL-Gene_id_HUGO_ID
Genes (33): ADAM15, AGO1, ARHGAP45, ARHGEF10L, ARHGEF6, C12orf76, CCDC88B, CD72, CDK14, COL13A1, CSF3R, CTCFL, CYTH4, EGFLAM, HAS3, IKZF1, IL2RG, IL32, ITGB7, LILRB2, LYNX1, LYPD5, OSBP2, PSD4, RASGEF1B, RASGRP3, SIGLEC10, TBC1D10C, TRAF1, WDR73, ZAP70, ZNF2, ZNF385A

Column: 13073_2016_339_MOESM9_ESM.xls-MITF-_SURVIVAL-Gene_id_HUGO_ID
Genes (43): ARHGEF11, ARHGEF26, ARHGEF3, BOLA2, CEP70, FAT2, FRMD4B, GFM1, GTF3C2, KIF21A, LAMB3, MADD, MARF1, MFSD6, MICAL3, MITF, NCOA2, PLCB3, PLCL2, PSME4, PYROXD2, RECK, SERPINA3, SIL1, SKIL, SLC16A14, SLC45A2, SMIM13, SP3, SSBP2, SYNE3, TBL2, TIPRL, TRPV4, UROS, USPL1, VPS54, ZBTB14, ZMYM1, ZNF12, ZNF45, ZNF502, ZNF638

Column: 13073_2016_339_MOESM5_ESM.xls-M-Gene_id_HUGO_ID
Genes (86): ABCC3, ACHE, ACOT11, ADORA2A, ALG2, AMPD3, AMZ2, ARFGEF2, ATOSA, AURKB, BCL2L2, CARD14, CD209, CD72, CD79B, CLK1, CPT1C, CYP26B1, DGKA, DOCK4, EBF1, ECT2, ENTPD1, EPB41L4A, FGF14, FNIP1, FOXK1, GPR161, HDAC9, IGF2BP3, IL18BP, IREB2, ITGAM, JAM2, KCNAB1, KHK, KIAA0930, KRT10, LAIR1, LRRK2, MBTPS2, MCF2L, MCM8, MICB, MIS12, MOK, MPZL3, MSR1, NPLOC4, NSUN7, PEAR1, PITPNA, PLA2G15, POT1, PRDM16, PRXL2A, PTK2B, PTPN6, RGS19, RNF150, SCIMP, SEPTIN1, SERINC4, SERPINB9, SETD9, SHMT1, SIGLEC10, SLC30A6, SLC4A11, SLC8A1, SLK, SMARCA2, SYBU, SYK, TBXAS1, TCF4, TET2, TIE1, TM6SF1, TMEM170A, TNFRSF10C, TXK, VIPR1, VXN, WDR47, ZCCHC7

Column: 13073_2016_339_MOESM5_ESM.xls-N-Gene_id_HUGO_ID
Genes (97): ACER3, AHRR, ANKS1B, APOBR, ARMC6, ARMC9, ARTN, ATP2C2, ATP8B3, AURKB, CAPNS1, CCDC110, CCL28, CEACAM1, CELF2, CEP15, CHEK1, CHIC1, CHRNA2, CLCF1, CLEC4A, CLK1, CUL2, DAXX, EGR3, FAM161A, FAM216A, FBXO24, FBXW2, FGF1, FGF13, GARIN2, GLYATL1, GPHRA, GRIN2C, HACD4, HLA-G, ICAM4, IDO1, ITGBL1, JAM2, KRABD4, LNX1, LYNX1, MKNK1, MLST8, MYBL1, MYL6, NDUFAF7, NEB, NEMP1, NLGN3, NSUN7, PBLD, PCGF3, PKMYT1, PLEKHG5, PNKD, PRRT2, PTGS2, RABEPK, RIPOR3, RMC1, RNF112, SEC23A, SH2D2A, SH3BP4, SHF, SKA3, SLA, SLC19A1, SLC2A5, SLC39A14, SLC9A5, SLK, SMTN, SOX15, SPIRE1, SPMIP4, STAT4, TAOK1, TARP, TBC1D15, TC2N, TCAF1, TEX14, THEM4, TLCD1, TMC5, TMEM79, TUBB3, UHRF1, ULK3, XKRX, ZCCHC10, ZNF239, ZNF256

Column: 13073_2016_339_MOESM5_ESM.xls-T-Gene_id_HUGO_ID
Genes (153): ACOT11, ACOT7, ACSL6, ADAP1, ADPRHL1, AGBL2, AKAP19, ALPL, AMZ2, ANK1, ANKRD12, AP2A1, ARHGEF10L, ARID3B, ASB2, B4GALNT1, BCAR3, BCL2, BCO2, BMERB1, BRSK1, BUB1, C19orf47, C5AR2, CAMK2B, CAPS2, CD27, CD300LF, CEACAM1, CLDN7, CLHC1, CLK1, CLK4, COLEC11, CPM, CPNE5, CRACR2B, CRPPA, CSTF1, CYP27B1, DENND2C, DHODH, DNASE1L1, DPEP2, DPF3, DRC8, EGFLAM, ENAH, ENO3, EPHB6, EXO1, FANCE, FBXL13, FBXL16, FCRL2, FCRLB, FGFR4, FHL1, GBP3, GEN1, GRIN2C, GSTT2, HEYL, HJURP, HLA-G, HMMR, HSPA6, IBA57, IKBKG, IL18BP, IRAG2, IRF4, KCNAB1, KCNJ15, KCNN3, KCP, KIAA0930, KIAA1549, LAG3, LAMA2, LETM2, LIPG, LNX1, LRRC8D, LYRM9, MAMLD1, MAP4K1, MCTP2, MICB, MIPOL1, MVB12B, MVK, MYLK4, N4BP2L1, NADK, NDC1, NEB, NEXN, NSUN7, PAX6, PCDHGB5, PDE7B, PGF, PIERCE1, PIH1D2, PIP5K1B, PODNL1, PTPRR, PUS10, RAD52, RCAN2, RIMS3, SAMD13, SCN4B, SEPTIN1, SERHL2, SKA3, SLC1A3, SLC4A11, SLC8A1, SLK, SPDYE8, SPIB, SPIN2B, SUGCT, SULT1A3, SYTL3, SZT2, TCF12, TMCC1, TMEM266, TMEM79, TNNT1, TRERF1, TSSC4, TTLL9, USP6, VASH2, VIPR1, VPS29, WDR73, XRCC4, ZAP70, ZBP1, ZBTB48, ZBTB7C, ZIK1, ZNF215, ZNF496, ZNF606, ZNF772, ZNF793, ZNF805

Column: 13073_2016_339_MOESM5_ESM.xls-S-Gene_id_HUGO_ID
Genes (177): ACHE, ACOT11, ADAMTS17, ADD3, ALPL, AMY2B, AMZ2, ANKRD12, AP2A1, AP4S1, ARHGAP11B, ARHGEF10L, ARL4A, ARMH4, ASB2, ASIC3, ASTN2, AURKB, BCL2L2, BRSK1, BTK, C19orf47, CACNA2D4, CAMK2B, CANT1, CAPS2, CCDC110, CCDC51, CCM2L, CD27, CD40, CDH23, CEACAM1, CEP43, CFL2, CKMT1B, CPT1B, CRACR2B, CREB5, CYP20A1, CYP3A7, DCLRE1C, DENND2C, DEPDC7, DGKA, DLX4, DNAI7, DNASE1L1, DNASE1L3, DPEP2, DPF3, DPH1, DUSP19, EAF2, EGFLAM, ELMOD3, EME1, EPHB6, EXO1, EXO5, FAM110A, FANCA, FBXL16, FBXL6, FGFR1OP2, FGFR4, FHL1, FLYWCH1, FMO3, FNIP1, FRY, GABPB1, GAL3ST1, GARIN2, GAS7, GSTT2, HJURP, HNRNPUL1, HPS5, HSPA6, IGF2BP3, IKBKG, IL18BP, IQCH, IRF4, JAK2, KCNAB1, KCNC4, KCNJ15, KHK, KIAA0930, LEPR, LETM2, LGALS8, LILRB3, LNX1, LRRC8D, LTF, LYNX1, LYRM9, MAMLD1, MATR3, MIS12, MXRA8, MYEF2, MYO16, NABP1, NAGS, NDC1, NDE1, NFATC4, NR4A1, NRXN2, NSUN7, OLFML1, PAX6, PGF, PHF19, PIK3AP1, PKIB, PMEPA1, POLL, PPHLN1, PPIL6, PRDM16, PRH1, PTCH1, PTK2B, PUS10, RAD23B, RALGPS2, RBM7, REPS2, RET, REV1, RIPK3, RNPC3, RORA, SAMD13, SH2D4A, SHE, SIGLEC10, SKA3, SLC12A8, SLC14A1, SLC25A19, SLC2A11, SLC37A2, SLC67A1, SLFN13, SLK, SMARCAL1, SPART, SPN, STEAP4, SUGCT, SYBU, SYN1, SZT2, TAF1A, THEM4, TMEM232, TMEM266, TNFRSF10C, VAMP1, VIPR1, VPS29, ZBTB7C, ZFYVE28, ZIK1, ZNF256, ZNF532, ZNF549, ZNF595, ZNF625, ZNF772, ZNF844

Column: 13073_2016_339_MOESM7_ESM.xls-BRCA_COAD_LUAD_M_model-Gene_id_HUGO_ID
Genes (16): ALDH3A2, BTN2A1, CLPTM1, DEDD, DENND1C, LCK, MAP2, MIS12, PTK2B, QPRT, RAPGEF4, SH2D4A, ST6GALNAC3, SYDE1, TGFA, TNPO1

Column: 13073_2016_339_MOESM7_ESM.xls-KICH_KIRP_KIRC_S_model-Gene_id_HUGO_ID
Genes (33): ACOT11, ALPL, AMZ2, CLEC4A, CPEB2, CRACR2B, ERLIN1, FAM111A, FAXDC2, FBXL16, GRSF1, HJURP, IL18BP, JARID2, KHK, KIAA0930, LNX1, METAP1, NOSTRIN, NT5C3A, PDE7A, PGP, RAP1A, RCAN1, SEMA6B, SHE, SLK, SYBU, TBC1D15, TNIP1, TTBK2, ZFYVE28, ZNF596

Column: 13073_2016_339_MOESM7_ESM.xls-HNSC_LUSC_N_model-Gene_id_HUGO_ID
Genes (8): BLCAP, CD99, FAM219A, LYSMD4, RASA3, S100A1, TRIM32, VAMP1

Column: 13073_2016_339_MOESM7_ESM.xls-HNSC_LUSC_S_model-Gene_id_HUGO_ID
Genes (10): AHCYL2, GK, MPP7, MYBL1, NFXL1, NHS, NOSTRIN, RAP1A, RASA3, TOX2
